Gene lists read by software from the paper's tables and supplementary files (Rummagene). Names were converted to human gene symbols, whatever the organism studied; row order is not kept.

Genes (8): RREB1, LRRC34, TYR, CPVL, CACFD1, INCENP, FARP2, ETFA
Column: 41598_2021_Article_95618.nxml--Gene_Symbol
Caption: values, all of these nsSNPs have decreased the stability of the respective proteins (Table **5**)  I-Mutant 3.0 and TM-align predictions for nsSNPs associated with cancers among the Orang Asli and MalaysCACFD1RREB1LRRC34ETFACPVLINCENPFARP2TYR

Genes (8): BRCA2, CDKN2A, PTEN, PMS2, MUTYH, TP53, BRCA1, FH
Column: 41598_2021_95618_MOESM1_ESM.xlsx-Training_Dataset-Unnamed_7
Caption: Supplementary Information 1. Table S1. The functional, conservation and protein stability prediction results for 100 nsSNPs associated with breast cancer from ClinVar as a gold standard dataset

Paper: PMC8352870
